Paper: PMC11411600
Gene lists read by software from the paper's tables and supplementary files (Rummagene). Names were converted to human gene symbols, whatever the organism studied; row order is not kept.

Column: crc-24-0292_supplementary_table_1_suppst1.xlsx-Table_S1-Unnamed_4
Genes (1038): SLC50A1, DDIAS, TCP11L2, ARPC1B, UVRAG, KANK2, NGLY1, SH3PXD2B, PDK4, G2E3, MEGF9, SGO1, HMOX2, NEXN, NEFL, SEMA3G, DUSP10, AMPD2, MRPL15, PLK1, SLC2A10, TUBB4B, FBXO5, BLACAT1, AHNAK, CLIP2, CARS2, ENO3, NID2, ARFGAP3, AKAP12, PES1, UGCG, DKC1, ANGPTL4, TXLNG, RHOF, CEP70, ZNF888, CLDN7, ITGB2, PTGDS, APOE, BEX4, PPP1R12A, SYT13, C5orf24, BICDL1, PKIG, WSB1, RNASEH2C, MAP4K4, KLHL24, MCF2L2, ECH1, SEMA3D, THYN1, DMKN, NUB1, LGR4, STC1, CCSAP, DBNDD2, TTBK2, CHST6, CAV1, SLC2A3, AKNA, TASOR, SLC24A1, TMEM63C, SYNE3, HBEGF, CUL7, YBX2, NOL4L, AKAP6, CKS1B, CSPG4, COMMD3, ATP8B1, SLC25A46, PALM2AKAP2, NT5E, YIPF1, UXT, NRCAM, RPL13A, TCTA, TMEM14B, CLSTN3, ETNK2, MMP1, KLF6, APOBEC3G, FRY, SRSF2, EMB, LITAF, HK2, TTF2, SMAD2, LMO3, HSPE1, RSPH3, GPRC5A, PNKP, ZFX, WIPI1, SLC38A2, MTUS1, CCDC125, ENPP5, NXF1, COBLL1, FSTL1, BDH2, TXN, OS9, PSMB2, MRPS27, ANXA10, DENND1C, BAIAP2L1, FOSB, AASS, AGBL5, ZNF711, CFAP263, CHORDC1, EIF1, SPTBN1, CDH1, TMEM92, CYP4F11, COL1A1, PEA15, CLDN4, OXSR1, TUBA1C, SIK1, ABCA7, EGR2, FOS, OCLN, NRP2, SSH1, HERC4, ANKRD34B, PTPRE, APOL6, LRIF1, GPATCH2, PSORS1C1, DAG1, DST, ACBD7, KCNMA1, PPT1, MYO5C, NEK6, SEPTIN9, CAV2, STAT4, RBMS2, ADAMTSL4, TNFAIP2, ABCC2, PPIF, CIP2A, HSPD1, AMIGO2, BST1, SESN3, PAPSS2, PIGT, MYRF, ATP10A, KNTC1, FTSJ1, CNTN1, BMP7, ERCC6L, ATP9A, PITPNB, AHNAK2, CDC6, SLC11A2, DESI1, SEMA3E, RRM2, PLEC, FBLIM1, ACSS2, TGM2, CHD3, SLC27A1, FEM1C, LOX, PLTP, TMEM154, LGALS3BP, GOLM2, PRSS12, ABAT, PCMTD1, KLF7, CATSPERT, AEN, TMEM8B, TM7SF2, SNTB1, SHC1, COG6, STAT2, TICRR, PAPPA, PHGDH, SERPING1, TCFL5, CCT7, PSMC3IP, ZNF329, VAPA, EIF4A2, TNFRSF10A, SF3B4, PKD1, NCEH1, NUDT16, MYADM, SRR, MX2, SELENOP, LPGAT1, ST7L, TEX15, FAM184A, SH2D4A, INSR, ARHGEF10, TYW3, ATAD3B, IMPA2, KLHL28, CENPI, TAOK3, MTRR, KLHDC2, FBN1, TTK, HLA-F, HIBADH, DBP, ZNF875, GPI, MTRF1L, BACE2, NUSAP1, PELI2, ADAMTS6, SNX30, SERPINA1, TXNIP, GNAS, TGFBI, SPIDR, NOL6, COL5A2, SLC25A32, SPTB, KLHL5, SH3BP2, KCNN3, EPCAM, PPM1E, CDC50B, NPM1, AFAP1, SH3GL2, SLC20A1, TACSTD2, UBAP2L, ISCU, PIP5K1A, UFD1, RFX5, ATP13A3, CD79A, C1QL1, ARL2, PARVA, C1RL, POLQ, CTDSP2, UHRF1, ALDH3B1, BRPF1, MMAB, IRF2BPL, NEDD9, MPZL2, MOXD1, SPINT2, NQO1, HEATR5A, ZNF486, WDR77, GPR75, ZNF516, NYAP2, PSEN1, NHSL3, SMARCC2, CELF1, DIP2A, SLC39A9, TNFSF13, PPP4R1, PTGES, TRMU, HIP1, PNRC1, F3, PAN2, MCM4, PLK2, CHD8, NUP188, AHSA1, PKP2, SPTAN1, GAPDH, C1orf116, BPTF, RIMS2, FGD6, FOXL2NB, KLF10, DNAJA1, CYRIA, NAA30, PIGS, TMEM45B, NOL12, APLP2, TMEM59, CLDN11, SLFN13, EIF5A2, ANKH, HNRNPC, REEP2, F11R, SLC48A1, S100A11, PRDM6, NR2F2, RAC2, BNIP3, UBL3, C5orf34, ST14, FAM8A1, TTC3, ZNF677, FBXW8, RPS6KA2, HNRNPDL, STC2, ZC3H6, POU2AF3, LIMS1, CEP250, RIN2, TSPAN1, TTC39C, HPGD, SLC2A12, DBF4B, STRAP, VAMP4, SMS, FAM110C, DPYSL3, BIRC3, SH3RF2, PGK1, DRC10, SEMA4G, RFC5, FASTKD4, SPATA20, TRIM13, PTGR2, BAIAP3, AK2, ATP1B2, PGM5, SOCS2, PLEKHB1, KRT81, BKGD, C2orf68, BRWD1, FAM169A, KLHL36, FAM162A, KIF20B, SNAP91, GEM, MRPS18A, RBM41, PIGP, FABP5, MID1, USE1, LRRC58, SLPI, ASPH, ZNF215, DEPP1, SYCP2, SUSD2, ASPM, ARHGAP31, RPL14, TMBIM6, EML2, TRIM38, CYP27B1, PLAUR, LTBP2, C5, GLS, ASNS, CCDC86, CPM, CREB3L3, ALDH6A1, SPATS2L, PTP4A1, DNAJB6, ZNF300, CRYBG3, S100A6, CFAP44, TMEM184A, B3GNT3, U2AF2, CEP135, GBP1, ANKRD50, FGB, SDR16C5, DCST2, DISP2, COL4A4, MELTF, P3H2, CDH24, RAB31, ATF1, ADM, NANOS1, HLA-DQB1, PGPEP1, SUV39H1, SLC1A5, AKAP5, PPARG, TMEM150C, LNPEP, ANP32E, TIMM50, CD44, IMPACT, FCGR2A, UVSSA, SPEF2, DIAPH3, CALCOCO1, TCP1, P3H4, SNX1, PIM2, USP44, ADAM12, NBPF9, RALGPS1, PUDP, TXNRD1, HLA-DRB1, RFK, GPNMB, WSCD1, ZNF860, STYX, RDH10, ACER3, CENPE, SGCB, JUN, ABCA13, TBC1D23, APEX2, IL24, MARCKSL1, CHMP1B, SERINC3, FOSL1, ZNF480, ROR1, RNASE4, SNAP23, CHM, SPINT1, PXMP4, COL4A1, SCEL, PRR5L, SMIM10L1, SEPSECS, GALNT12, TUBB6, LIN54, TMEM158, VASH1, IQGAP1, SIPA1L1, FOXL1, CATSPERG, SLAIN1, MBP, POLE2, TMEM74, GALNT6, SH3KBP1, MELK, PRR15, KCTD12, PLEKHH2, HEXA, QPRT, FOXL2, ATP8A1, F2RL2, PTP4A2, PLLP, GBP2, TMEM170B, RND2, ALG10B, CSGALNACT1, CGGBP1, MACROH2A1, NBR1, EBNA1BP2, SRSF3, GUSB, TNS2, ACACA, MTFR2, TRIML2, SLC27A5, PPARD, CD55, CLSPN, DUSP1, DPYD, FREM2, SLC12A6, OCEL1, RNF150, ARHGAP4, C1QTNF6, GGT5, CADM1, KPNA2, MTHFD2L, RBL2, SKIC3, BBOF1, TUBA1B, ULBP1, TBC1D30, GNPTAB, PPM1A, COX20, COL14A1, RP2, PADI2, ARHGEF5, ULK2, PBK, H2BC14, TDRKH, PKP1, LDHA, ACOT9, SET, ROBO1, FRK, ARHGAP22, GPR153, YPEL1, NNMT, SPOCD1, ZNF207, OASL, PEG10, PTPN2, ATP2A2, FZD6, AREG, APBB1IP, NDNF, PBRM1, HOXB9, NCAPH, NAV3, TMEM126B, PAQR8, BCLAF1, TLCD2, ANKRD29, TTC22, ALPP, RPS6KA3, KDM2B, TEX10, GNL3L, MARCKS, MBTPS2, ABL2, CD24, LGI3, DYNC2LI1, PPL, SYAP1, PIM1, G0S2, CHD6, TRAK2, THBS1, COL6A2, PAWR, BMPR1B, GTSE1, SLC29A1, ZWINT, SFTPB, PREPL, S100A10, ATAD3C, JCAD, PROSER2, DRAM1, NPC1, TNFRSF6B, YPEL3, ANKRD34A, DNMBP, PFKFB3, AIG1, MAP2K2, PKD2L1, MTMR11, IFITM3, PITPNC1, ZNF320, ATP5F1A, FBLN5, NOL9, SLCO1B3, MBOAT2, COLGALT2, COL4A2, FBXW10B, PPP6R3, DHTKD1, TRAPPC9, CPVL, PRR36, MFSD2A, TUBG2, BCCIP, GATAD1, DEPDC1, WNT2B, PFKFB4, COL8A2, TSPAN13, TMEM45A, CDK6, THSD4, PLEKHH3, TMEM106C, FLG, CLMN, ORC1, SNX18, KRABD4, CGREF1, RFLNB, CDC27, DKK3, DDX39A, PARD6B, PLSCR1, ZNF331, EVI2B, FBXO2, H2AC15, AK4, SORL1, MAP2K6, IRF2BP2, TUBB, PTDSS1, STRADA, PPM1H, TCEA2, VANGL2, CCN5, ARL6IP5, ANKRD9, SAMD12, HOOK1, PAIP2B, CACNA2D1, RNF125, BCHE, ANTXR2, ARHGEF2, C1QL4, TGFA, NCOA1, NPC2, ANKRD33B, TRIM45, ZNF100, ALAD, ARHGEF26, POF1B, CXCL2, MBOAT7, PCSK4, SLC25A27, HLTF, BUD23, CDH3, ARHGDIA, CTH, HCCS, DHX9, VLDLR, TUG1, CCDC71L, VASH2, RRS1, NRG1, HSPA1A, ITGB1, MICAL2, GSDME, TFAP2C, NT5C2, CRYBG1, TUBB2B, REXO2, ANLN, POLR1A, TUBA4A, HSPA8, R3HDM2, LRP11, IER5L, IDH2, FUS, MAX, CPQ, POC1B, TARS3, PREX1, CEP55, TMEM200C, MCAM, ZBTB8B, PPP1CB, PLAC8, LAMA3, TIPARP, SMIM14, PRELID1, CCNE2, JUP, IDNK, DCAF13, TUBB3, ERO1B, TMEM138, CD99L2, SMG7, SEMA4B, GINS4, UBE2N, TUBB2A, PPIH, VDAC3, NUDT11, BMAL2, RAD51C, CARD6, TFRC, ZNF347, IFITM2, NES, TOX2, TOB1, SF1, PLA2G4A, SLIRP, TMX2, PCTP, MRPL1, ERBIN, PRKAG2, PPP2R5C, CD38, RHOU, RALGPS2, KCNK15, ICA1, GSPT2, PRAF2, PPP1R13B, PPP4R4, MSANTD3, DDHD1, CD74, PUM3, UBR3, CRISPLD1, GRN, GRWD1, CDHR1, MAL2, REEP6, DDX46, IGFN1, TNFAIP3, FECH, GRAMD1C, ERBB3, KRTAP2-3, MIX23, EREG, BMP4, H6PD, LIMA1, PATJ, CXCL8, ZNF391, MTMR9, CHURC1, PRKDC, WDR41, ATXN2, DEPTOR, PFKFB2, LAMP3, THAP2, RAB5B, SHCBP1, EFNB3, ELOC, NOG, HDAC5, ZEB2, SRSF1, NPTX1, PCID2, LGI2, HSP90AA1, CYBRD1, CHMP2A, MMD, MYH15, DBN1, ABCA1, ITGB3, XPOT, JCHAIN, RBIS, PRPF8, NDUFAF8, FBXL20, VIM, KLF13, H2AC6, GALNT10, C2CD3, GFM2, AQP3, SPDL1, DCLK1, IQGAP2, PBX2, CBLC, ISYNA1, H3C8, TRAPPC6B, TRIM9, TLCD3A, STING1, MUC16, LETMD1, MIA2, NLRP1, MYEOV, ACVR1C, CXCL5, MFGE8, KLF9, MATN2, MCTP2, NDST1, FLOT1, PPFIA1, BTN3A2, GLI4, RPL23, TTC39B, SEZ6L2, AK7, GSTO2, LNPK, CELSR2, ZDHHC16, SDC2, EPHA4, DLG1, GAA, ITPRID2, ANKRA2, IFT81, LCA5, TET2, CCPG1, DMPK, SMAD6, GALC, CA11, MMP15, TUBA1A, JMY, CDCA8, IKBIP, ABCA2, H2BC10, NOTCH2, DIPK2A, ARID5B, ARG2, MCEE, SYNPO, MARCHF4, ENTPD6, ACSM3, ASS1, CYP24A1, GRAMD2A, NFYB, LRP10, ARTN, PRDX4, PDK1, ATP5IF1, RAB11FIP4, LTBP3, RNF212, TMEM106B, ZNF519, CDK17, NFIB, NXPH3, GGCX, MTMR7, YPEL2, SNAI2, PKHD1L1, ACYP2, ARHGEF28, BMP1, RHOV, TJP3, SERINC5, PYCR1, VWDE, ID2, IGF2BP1, SLC44A2, SHMT2, HMGN3, TMEM201, MTSS2, WNT3, ABCC3, EIF1AX, TFPI, BCAM, KRT7, LRP1, HNRNPH1, LAMB2, DGKA, SOWAHB, GRAMD2B, TNC, NUCB1, MIMS2, GBE1, RNF157, HNRNPM, CHP1, B3GALT5, AP1S2, KLHL15, CEBPB, KHDRBS3, JDP2, FAM177A1, APOL2, RBM3, SALL4, HNRNPK, PABPC1L

Column: crc-24-0292_supplementary_table_1_suppst1.xlsx-Table_S1-Unnamed_9
Genes (221): WDR37, S100A10, ATG9A, PODXL, KLB, KLF13, ARNT2, AREG, VANGL2, RFK, TNFAIP2, SFTPB, TGFBI, RPS6KA3, NAMPT, SLC27A2, APLP2, PIGS, CYP4F11, CCDC80, PVR, ATP2A2, LNPEP, HLA-A, COL6A2, EVI2B, ZNF875, PTPN2, ANKRD28, TKTL1, LXN, COLGALT2, TEX15, EPB41L4A, RSPO3, PAX6, PBX1, IL11, NPC2, GABRQ, ADCY1, GNG4, QPRT, SLCO4A1, BCHE, GALNT12, CDKN1C, CLDN1, SSR3, PGPEP1, PKHD1L1, TXLNG, ZNF516, C1QTNF6, NBPF9, KCNMA1, DNAJB4, OCLN, WSCD1, PTGES, BTN3A2, IGFBP3, PCDHA6, HOXB9, ARHGAP29, NKD1, SPIDR, ARPIN, MAL2, RPS6KC1, CEMIP, KLHL5, PTGFRN, LIMCH1, PIP5K1A, ANTXR2, JUP, LPGAT1, SLC35A2, PEG10, NBPF1, AP3S1, SOCS2, LOXL2, SLFN13, KRT18, PCDH17, AKAP12, PSMA4, NMNAT2, TMEM177, DUSP5, CD274, MFF, SCHIP1, RHOU, FLNA, HAUS4, FAM149B1, L3MBTL3, KLF6, MUC16, COL6A1, WNT7B, ASPH, MYBL1, DNAH11, TRABD2A, KCTD10, RFC4, MYLK, CSF1, COL8A2, MOB3B, SLC18A2, SLMAP, AQP3, MTMR3, CARS1, IFITM2, ETS1, PIM3, CDYL2, MCM4, OLA1, ANKRD29, STAT4, MEF2D, PTPRS, ZSWIM8, SMARCE1, PTP4A2, JMY, CDK6, BAHD1, MAST4, WDR47, PHC3, NES, AP1G2, ABCA2, PDE4D, PRAF2, DLG1, SYNE1, BASP1, H6PD, ANLN, TUBA1A, RELA, GLG1, F2R, C5, CAMK4, CEBPB, NID2, GALNT6, TRIM13, CCN2, TMEM98, BMF, HELLS, MYO10, LOX, CHD7, SIK1, PRORP, BCLAF1, FAM167A, COL28A1, CD44, ZFX, SH3PXD2B, LRATD2, HNRNPDL, MAPK8, SMG7, FBLN5, LMO7, TRAF4, SERINC5, PKP2, FMN2, IQGAP1, CLCN4, COCH, GRK5, PXMP4, AKNA, STK17A, ATP8A1, CD38, CD22, PCDHA7, CITED2, SYT11, THSD4, MEGF9, HNRNPA3, RGS2, INTS6, SRRM1, MAP3K1, MARCHF4, HSPA8, TFRC, PSAT1, HSP90AA1, ZNF35, HERC4, ARID5B, PARM1, EXOC4, RPL24, PPT1, CSGALNACT1, CHAC1, MICAL2, ANKRD34B, LRP8, SRI

Column: crc-24-0292_supplementary_table_1_suppst1.xlsx-Table_S1-Unnamed_14
Genes (895): COG6, SMAGP, KIF3A, SNAPC4, NRP2, SEPTIN2, TRIM45, ATP13A3, PTGR1, CITED2, TBC1D4, TTLL5, MYEF2, ACTG1, HELZ, SLFN11, CD55, PSMD12, COL5A2, RAD50, CLK1, GSPT2, MT1A, TCAIM, RPS24, DDX5, SKIC3, YBX2, PTGFRN, PKD2L1, CEP250, UFD1, PPHLN1, SERPINA1, LTBP3, EIF1AX, ATAD3B, TGFBI, GNG11, LDHA, TTC39B, CENPE, SET, TMEM177, ALDH6A1, CDH24, OS9, ZNF888, GRAMD1C, KCTD10, ERBB3, HYCC1, CPQ, PLAUR, MPHOSPH9, ARHGAP4, SLAIN1, DLC1, ATXN2, SERTAD4, YIPF1, GYS1, PAIP2B, ZFR, ZNF217, MAP3K20, JCHAIN, TRABD2A, HCCS, PTP4A2, DNAJB6, KMT5B, GRSF1, EREG, IMPA2, SH2D4A, SLCO4A1, CAPNS1, HNRNPM, WDPCP, GRK5, COTL1, NXF1, ELOVL6, RPL37A, MTMR1, KLHL24, TNS2, DEPTOR, ADPRHL1, RFC5, MYCBP2, FSTL1, TRIM38, ARHGAP31, SLMAP, CCPG1, LDLR, YBX1, POLE2, ARHGEF28, PREPL, ME2, H3-3B, RANBP3, IGF2BP3, RHOF, LGALS3BP, DBF4B, TEX10, LAMA3, PCDHAC1, SH3GL2, SMAD7, CDCA7L, CLSTN2, ENPP5, TBC1D23, SH3RF2, TMEM98, AHNAK, COL28A1, ENTPD6, C1QL1, DBNDD2, CCN5, EXOSC6, TFPI2, TRMU, JPT1, TPM1, UNC119, PTK7, CLIP2, RDH10, FAM177A1, PSMA4, NASP, IRGQ, MISP, ALDH1A3, LANCL2, SLC2A12, IQGAP2, PAX6, TFRC, SYT13, PTPRS, H2AC6, ABTB2, NRCAM, PPM1L, GALNT6, RAC2, HMGB3, ORC1, G0S2, NCLN, PLEKHA1, SESN3, FAM149B1, LIG1, AAMP, GBP1, CLDN7, ZNF711, EPB41L4A, SP100, NDUFAF8, TACSTD2, VWDE, CALB2, PAPOLA, SUSD2, PES1, NBPF9, ATP5MC3, PRSS23, TNFAIP3, PUDP, SEC23A, LRRFIP1, HOOK1, NCS1, CCDC80, RPL14, PAQR8, CCDC88A, ERCC6L2, B3GALT5, TXNIP, SAP30BP, IKBIP, PCMTD1, RRAD, TNNT1, SLC6A12, BLACAT1, AP1G2, CCT7, PARVA, CHORDC1, PALLD, RPRD1A, DISP2, CD274, CD46, MIX23, SYNE1, TRAF4, PPFIA1, FAM184A, BUD23, TGM2, RPS6KA2, SLC4A8, CEMIP, SYCP2, VASH1, LGI3, FLOT1, DLG1, CYP27B1, TUBA1C, RBBP8, WDR33, LIMS1, ARG2, CAMSAP1, ZFAND5, NALCN, RASA1, TOR4A, SPTAN1, PPM1A, SERPINB9, CREB3L3, GTF2I, CCND1, SF3B4, ARHGAP23, ACSS2, TXNDC16, NBPF26, SMC1B, NPR3, ATP5MF, DIPK2A, DIP2A, GMPPB, TM7SF2, PRPF8, MAP3K15, TRIM28, CDKN3, CDH1, COL4A2, MCTP2, PKM, TSPAN13, RSPO3, MRM2, HSPA8, CXCL8, PITPNC1, C1QL4, MCF2L2, GALNT12, CLIC2, SLFN13, PARP4, ARHGAP42, ZNF680, GRAMD2B, CD99L2, SAR1B, KLF5, CNIH1, RRS1, COL14A1, PARM1, USF2, DHX34, ZNF180, ITGA2, GEMIN4, SAMD12, PIGP, IFNAR1, TMEM106C, RC3H1, TLE4, RABGAP1L, CAV1, PREX1, QPRT, HELLS, CLASP1, GRHL1, NID2, TMX2, QSOX2, PCLAF, SLC2A10, PCTP, NCOA1, H3C8, TUBB, GALC, ANKRD29, DESI1, SMC1A, H2AC4, BZW1, GNPTAB, WSB1, PRR14, DAAM1, PDCD1LG2, PRMT6, APEX2, CADM1, PLEKHB1, SNAPC1, EGLN1, ZNF100, STARD4, CLDN11, RPL7L1, NGLY1, EPCAM, PPP1R13B, ZNF519, PCDH17, PLTP, CCT4, DNAH11, MFF, AHNAK2, PLK1, PCBP2, ST7L, ZNF35, GBP2, ZNF600, FGD6, MTUS1, NCOA4, THYN1, FDFT1, RBM3, CLUH, SEPTIN9, NAMPT, TRPS1, REEP2, AHCTF1, LGR4, CLMN, CHST3, TRAPPC6B, RAB3B, HNRNPH1, CHTF8, TNFRSF6B, H2BC14, ASPH, NDE1, CLCF1, STING1, NTN4, GGT5, CARS2, SLC25A27, PAQR5, RNF146, ATG9A, MAP2K2, FBXO36, LEPR, KANK2, SCN9A, RELA, MMP13, LMO7, POF1B, APOL6, BKGD, SOS2, TMEM8B, TNC, PUM1, EPHA4, ARHGDIA, ACO1, SEMA3E, TNFSF13, RNF8, ADGRV1, RAB11FIP4, ABHD12, HSPH1, S100A6, MTCL1, WIPI1, ALDH3B1, PPL, VASH2, UBE2N, CFLAR, GLRX2, PKP1, PRELID3B, CDH3, DCBLD2, ABCA2, ROR1, TMEM74, MXRA7, MMAB, NCOA5, COX20, UCK2, CCP110, APOE, ZIC2, PERP, MAP3K14, FLNA, PPP1R12A, MSANTD3, GTSE1, RHOBTB3, CYTH3, DHX9, PLEKHA7, ABCE1, L3MBTL3, CLDN4, CSNK2A1, EPHA2, R3HDM2, RPL23, DUSP1, MMP14, TFPI, RAB5B, CYBRD1, NUP188, YPEL1, ST14, DDX52, ZNF207, DGKA, AREG, CHD6, SEMA4G, CSNK1A1, LARS1, ANXA10, MRPS27, CPM, FGB, HS3ST3B1, MOK, CAMK4, EGR2, XPOT, OCLN, MRPL15, NOL4L, FAM110C, BAHD1, PXMP4, PJA2, CCN2, H2BC10, PHF23, MBP, P3H2, MAPK14, ATP6V0A1, EVI2B, LRP8, TAOK3, SNAPC3, RIMS2, MBTPS2, TRUB2, EHD1, PLEKHH3, PRORP, ZNF426, TSPAN14, USP44, H2AX, KRABD4, PIGS, THEM4, RND2, IL6ST, PLAC8, IRAK1, MAX, TMEM63C, PPARG, DNMBP, SORL1, PPP4R1, NOL9, RPS6KB2, TRIML2, H3C14, ALX1, LAMB3, TLCD2, CLSTN1, IFITM3, ZWINT, TMEM170B, BNIP3, ABCA7, ZNF677, NFKB2, F3, PPP1R3B, PRSS12, TRA2A, TASOR, ACACA, SNX14, MCM4, BST1, HK2, GLS, BMP7, H2BC5, SMC6, PDK4, ZBTB38, DIS3, HLA-A, PBX3, SYT11, GNL3L, KIAA1217, ISCU, EIF4G1, ZC3H6, ACBD7, CATSPERT, L3MBTL2, CRYBG1, CCT3, CD74, KDM5B, HERPUD2, MAP7D3, G2E3, STYX, PBX1, BBOF1, MPDU1, UBE4B, NADSYN1, BTN3A2, OSGIN1, CLCN4, ANAPC15, LXN, SYNE3, TBL3, PVR, PSMB2, KRT18, CDYL2, TMEM45B, PRKAG2, MAD1L1, NUDT16, NAV3, ADAMTSL4, CARM1, CDC25A, CDC50B, MYADM, CD22, DNM1, FOXD1, SEZ6L2, ZFP64, SIPA1L1, UBE2D2, SLC24A1, PFKFB4, DEPP1, AGAP4, BCHE, THBS1, MBOAT7, ATP8B1, HSPA1A, SC5D, CARS1, WDR37, SRSF1, SYAP1, APOBEC3G, NBPF1, CSF1, DUSP4, KHDRBS3, GNA11, PIGT, TUBB4B, FBN1, GAPDH, GPI, ILF3, PTGR2, AEN, NPAS2, IGFBP3, DDHD1, GPRC5A, IPPK, EIF4G2, IFTAP, PEA15, NDNF, FLG, DST, NUF2, ABTB3, AGPAT1, MTSS2, IGFN1, HNRNPK, PPM1H, CDHR1, RBMS3, BRWD1, PHF20L1, MARCKSL1, CFAP300, CEP70, H4C14, TGFA, PPP6R3, DSP, ERVK3-1, SYDE1, ERBIN, AP1S2, ICA1, ATAD3C, RNF212, NT5E, NUDT19, ANP32E, ULK2, ZEB2, C5orf24, NOL10, RPL10, PDE12, SYNPO, ABCA1, GPAT3, CA11, FOSL1, THOP1, XAGE1B, KDM2A, IFITM2, LTBP2, TDRKH, FBXL13, RAB39B, ADM, PIP5K1A, AK7, MYEOV, POC1B, CCDC88C, H3C15, KRTAP2-3, H2BC18, PGM5, XAGE1A, CYRIA, CUTA, ZBTB10, NOTCH2, PPIF, LETMD1, HIF1A, LTAP1, NUB1, BAIAP2, ARRDC4, F2RL1, KIAA1328, RALGAPB, DAG1, FUS, NDRG3, UBE2S, HLTF, MTMR11, ACSM3, RNF182, CST6, DRC10, NUP62, CD44, SUCO, PARD6B, NUCB2, UGCG, EMB, GSTO2, ASPM, MAPK8, TGFBR3, APBB1IP, NR2F2, PTGES, MMP1, SLC4A7, SLC35A2, TAF1D, TCP1, PADI2, STC2, TRIM25, TCTA, F2RL2, GLI4, WDR47, GTF3C4, STS, CD79A, ALDH7A1, H2AC15, ETV5, NXPH3, MTMR3, DNAJA1, ZNF486, HNRNPC, BLTP1, MLKL, APOL2, CRIP1, CHST6, SH3BP2, ZNF121, UBB, ZNF329, MPZL2, RNF13, PATJ, ABLIM3, RPAP2, ARFGAP3, EIF4A1, APOBEC3D, CUL7, KRT8, UBAP2L, MYBBP1A, ITGB2, ITGB3, SEMA3D, GTF2IRD2B, BRPF1, DPYSL4, ADAMTS6, RAB27B, MYLK, NT5C2, TCEA2, ZDHHC16, SMS, MID1, H2AC18, PPARD, USE1, DIAPH3, MMD, OLA1, LAMB2, CCL28, ARL6IP5, TBC1D30, FBXL3, ISCA1, NYAP2, RGS2, SSR3, NFIB, NFYB, BPTF, CLDN1, URB2, ATP5F1A, ATP10A, SRRM1, GPR135, TPM4, CHD3, ERGIC2, SEPSECS, DCLK1, CHEK2, SOX7, SNAI2, SERPING1, LRP1, DDX39B, PSORS1C1, WLS, PLK2, DRAM1, NMNAT2, ANGPTL4, NQO1, BCLAF1, PELI2, PCDHA7, ZSWIM8, PLEKHH2, KLHL28, MNS1, STC1, RAB31, SLC3A2, SF1, CHMP1B, PPP4R4, NLRP1, GMPS, CTNNB1, MELK, SMIM14, CD68, VPS35L, ACER3, ADGRE5, GLMP, GSDME, DPYD, HSPE1, PGM2L1, PAPSS2, BMP4, TMEM92, JCAD, GNS, APLP2, TMEM138, CHD7, PDE5A, HLA-DRB1, GALNT10, PNKP, DPYSL3, KPNA2, CXCL2, GHR, LIF, TNFAIP8, TTPA, NANOS1, SDC2, WDR77, TMEM200C, HPGD, NPLOC4, NARF, CYP24A1, HNRNPA3, NEDD4, AKAP5, CDCA8, SNX18, CSGALNACT1, CFAP44, CD24, LCA5, SRI, PLA2G4A, NOG, PHLDA2

Column: crc-24-0292_supplementary_table_2_suppst2.xlsx-Table_S2-Table_S2_differential_RNA_abundance_of_driver_cancer_genes_using_DEseq2_with_the_default_parameter_lfcThreshold_0
Genes (200): PTPN6, SIN3A, BCL9L, BMPR1A, TRAF3, SUZ12, PCMTD1, PRDM2, AJUBA, NXF1, NRP1, DHX9, FOXP1, RNF43, LPP, PABPC1, U2AF2, ELF4, NSD2, PLCB4, BTG1, NOTCH2, FGFR1, PSIP1, RNF213, SMC1A, TCIRG1, EPAS1, MYO5A, EWSR1, STAT5B, SMARCA1, NFKBIA, SRSF2, CDH1, RBM39, KAT6A, ABI1, USP44, ZCRB1, SMAD4, CHEK2, CTNNB1, SETDB1, CAMTA1, FOXA1, MAP2K4, GTF2I, IL6ST, MARK2, ZEB1, TBL1XR1, ARAF, SMAD2, NF1, RPS6KA3, RGL3, ARID2, ABL2, ID3, BCLAF1, DIS3, TFAP4, CCND3, NPM1, RPL10, ZXDB, ETV6, SDC4, MECOM, MYH9, FAT1, EIF3E, BCL10, ZNF780A, SGK1, DOT1L, TRIP11, ZRSR2, CHD2, POLQ, LATS2, COL1A1, KRAS, FUBP1, EML4, PHF6, NRAS, SOX9, GNAQ, SMARCD1, NRG1, VAV1, PARP4, EPHA2, DAZAP1, STIL, NFKB2, JAK1, BCOR, SUSD2, IFNAR1, RXRA, ERCC2, MYC, SOX21, TET1, FBXO11, FOXO1, FANCF, HIP1, IRAK1, TCF7L2, EIF1AX, HERC2, BIRC3, MSI2, PIM1, HSPG2, MLLT1, LDB1, MET, ARHGEF12, NCOA1, PTPRK, LOX, ZNF814, USP9X, GNAS, POLE, FBLN1, EFTUD2, MB21D2, RNF6, PCDH17, BCL9, RASA1, NUMA1, KLF5, KDM5A, DNAJB1, SFMBT2, RIPK1, BCL6, GNA11, ETV5, PML, HSP90AA1, MAPK1, NCOA2, RANBP2, HOXC13, TNFAIP3, NUP214, NF2, RARA, DDX6, UBE2A, POLD1, IDH1, CDKN1B, FOXL2, TOP1, TOP2A, DDX3X, ABL1, KLHL36, MALT1, TGIF1, CNOT3, MAP3K1, PDE4DIP, MDM2, FAS, NSD1, FANCC, CREBBP, IDH2, CCND1, EHD2, EGR2, HSP90AB1, ERBB3, FGFR4, HNRNPA2B1, PIK3CB, BRCA2, KDM3B, BRCA1, BCL7A, TNC, STAT6, CUL3, CHD4, KDM5C, IL7R, PBRM1, NOTCH1, SALL4, TET2

Column: crc-24-0292_supplementary_table_3_suppst3.xlsx-Table_S3-Table_S3_differential_protein_abundance_of_driver_cancer_genes_following_a_T-test
Genes (132): TRRAP, DAZAP1, EIF3E, SMARCA1, SUSD2, ZNF148, ABL1, QKI, PPP3CA, SMC1A, EML4, NKX2-1, KIF5B, ARHGAP5, BRD4, HLA-A, ERCC3, MGA, RNF6, RAD21, ASXL2, DDB2, TP53, KIFC1, CDC73, SF3B1, CDKN2A, FOXA1, SETDB1, ATM, RBM39, GNAS, SIN3A, NIPBL, CHD2, FBXO11, NT5C3A, RBFOX2, PLCB4, EFTUD2, ARAF, EZH2, RRAGC, TOP1, PML, GNA13, NPM1, RGPD3, RPL10, MSI2, RPS6KA3, CASP8, PTMA, KDM5A, RANBP2, HNRNPA2B1, USP8, GTF2I, CHD4, U2AF2, EWSR1, U2AF1, BRCA1, PPP2R1A, NXF1, MAP2K7, BRD7, IDH1, DOT1L, CUX1, CRNKL1, HIP1, RPS3A, RPL22, CLIP1, UBE2A, XPC, MARK2, RRAS2, CTNNB1, BCORL1, RBM38, FOXL2, MSN, NUMA1, MEN1, SRSF2, RHOA, NFE2L2, LPP, CDH1, SUZ12, TAF15, DDX6, NPEPPS, B2M, ACSL3, CLTC, ELL, DDX3X, BAP1, DGCR8, IFNGR1, NUP214, CDK12, FH, DNAJB1, DIS3, STRN, MAP2K1, ZFP36L1, EHD2, SPEN, MAPK1, EP300, ATF7IP, NSD2, TOP2A, CNOT3, DHX9, CD58, PABPC1, ARID2, FUBP1, NONO, NFKB2, RXRA, PCBP1, HLA-B, EXT2, TBL1XR1, RBM10

Column: crc-24-0292_supplementary_table_11_suppst11.xlsx-Table_S11-Table_S11_top_target_genes_used_for_clinical_associations
Genes (289): EWSR1, GNA13, TGIF1, DOT1L, RAD21, MECOM, IDH1, EPAS1, FOXA1, IRAK1, EZH2, EPS15, NOTCH2, ERCC3, PTCH1, SMAD2, EGR2, EXT2, MTOR, TOP1, TNC, ARAF, BCL9L, VAV1, MYOF, CLTC, NUP214, EIF1AX, TTC9, RRAGC, KDM5A, ARHGEF12, TNFAIP3, RNF43, RHOA, CCND3, NRG1, NIPBL, NFKB2, FBXO11, QKI, RANBP2, NFE2L2, ACSL3, MAPK1, FOXL2, RNF6, MAP3K1, SOX21, BCL10, ARID2, SDC4, CDC73, ID3, CDK12, SIN3A, ZXDB, COL1A1, NRAS, MDM2, PABPC1, TCIRG1, DNAJB1, CNOT3, KAT6A, MYO5A, U2AF2, U2AF1, HSP90AA1, ABI1, ELF4, EIF3E, KIFC1, HOXC13, MAP2K7, KLHL36, SFMBT2, FUBP1, NBEA, NF1, TET2, PCBP1, XPC, MALT1, ABL2, BCORL1, CASP8, RASA1, RNF213, BRCA1, SUZ12, LDB1, BCL7A, GNA11, PCMTD1, ZFP36L1, FANCC, MARK2, ATF7IP, BRCA2, GRK5, PIM1, DIS3, TBL1XR1, FAT4, KIF5B, RBM10, DHCR24, TRIP11, BCL6, MYH9, IDH2, IFNGR1, TFAP4, PRDM2, HNRNPA2B1, RPS6KA3, EML4, POLD1, AJUBA, NFKBIA, STAT5B, MEN1, MAP2K1, PDE4DIP, GNAQ, NCOA2, BIRC6, LPP, RGPD3, MET, DDB2, SPEN, TRAF3, BCL9, RGL3, ETV6, BMPR1A, ZEB1, PARP4, ABL1, SUSD2, NKX2-1, MB21D2, PBRM1, IL6ST, CHEK2, SOX9, ERCC2, FGFR4, RPS3A, SETDB1, CHD2, RBM39, RXRA, NONO, BIRC3, RARA, PIK3CB, ASXL1, DGCR8, FGFR1, NSD1, JAK1, CSF3R, FOXO1, NCOA1, RPL22, CRNKL1, LOX, KRAS, TCF7L2, SGK1, RBFOX2, HSP90AB1, NPEPPS, EP300, FANCD2, PML, CLIP1, BRD7, KDM5C, IFNAR1, PSIP1, LATS2, TKTL1, HSPG2, SMARCA1, DDX3X, ELL, MAP2K4, NPM1, CTNNB1, GLI1, KDM3B, SMC1A, USP9X, IL7R, B2M, HLA-B, CDKN1B, NRP1, NXF1, ATM, NT5C3A, RBM38, HLA-A, ERBB3, PHF6, NF2, FH, SRSF2, RRAS2, NOTCH1, RPL10, STRN, STAT6, SF3B1, SMARCD1, SMAD4, PPP2R1A, CD58, DHX9, EHD2, USP8, PTPN6, MLLT1, STIL, FOXP1, NSD2, CUL3, ETV5, MYC, FANCF, FBLN1, ZBTB20, CUX1, MSN, BAP1, TAF15, ZRSR2, CREBBP, BCOR, GNAS, USP44, SALL4, POLQ, GRAMD1B, ZNF148, CDKN2A, FAT1, HIP1, UBE2A, MSI2, TP53, KLF5, TRRAP, FAS, PPP3CA, HERC2, POLE, GTF2I, CAMTA1, ZNF814, PCDH17, EPHA2, RIPK1, CHD4, ZCRB1, BRD4, BCLAF1, NUMA1, ASXL2, DAZAP1, PTPRK, BTG1, ZNF521, FLT3, DDX6, TET1, PTMA, PLCB4, CDH1, MGA, CCND1, ARHGAP5, TOP2A, ZNF780A, EFTUD2

Column: crc-24-0292_supplementary_table_14_suppst14.xlsx-Table_S14-Table_S14_supporting_data_for_Figure_5F
Genes (12): HNRNPDL, AGPS, TXNDC5, CLPX, QKI, LTA4H, NHP2, DVL2, GNG5, EZR, PDS5B, PSAT1
